Paper: PMC7131892 (part 201 of 222)
Gene lists read by software from the paper's tables and supplementary files (Rummagene). Names were converted to human gene symbols, whatever the organism studied; row order is not kept.

Column: NIHMS1554664-supplement-Sup_DataSet_6.xlsx-GO_Astro_AD-Unnamed_29
Genes (143): ABL1, ACP4, ADAM10, ADAM17, AFF4, AKR1C3, AKT2, ALDH5A1, APPL1, ASF1A, ATP11A, ATP1A2, BDKRB2, BIRC5, BLNK, BMF, BMPR2, BTBD8, CACNA1I, CAMSAP3, CAPS2, CDC5L, CDH1, CEACAM6, CELF2, CHD8, CHFR, CHMP3, CHRNA7, COBL, COL5A3, CPEB1, CTLA4, CTNNB1, CXCR4, DDX41, DNM1L, DPYSL2, DUSP12, DUSP22, DYNC1H1, EDN1, EFEMP1, EMC2, EPHA8, EPO, ERCC2, ETFB, FANCC, FNDC3A, FOXA1, GHR, GHSR, GMFG, GPR132, GRIN2D, GSTP1, GYS2, HDAC5, HEXIM1, HEY2, HOMER2, HSD17B6, HSPA8, IFI6, IFIH1, IL1B, IQGAP1, ITFG2, ITGB8, KCNAB2, KCNH2, KIF1A, LCE3D, LETMD1, LGALS1, LRRK2, LSM8, LYN, MACROH2A1, MAP3K20, MAVS, MTOR, NCOA1, NFKB1, NMU, NRG1, P2RY13, PARP1, PAX2, PCBD2, PDE12, PDXK, PIP5K1A, PKP1, PLPPR2, POU1F1, PPIE, PPM1F, PPP1R35, PPP6R1, PRKAA2, PVR, RAB15, RAB21, RAP1A, RNF146, RNF34, RPL26, SAV1, SCAMP1, SCG3, SERPINA1, SH3PXD2B, SIRT1, SLC38A7, SLC52A1, SLC9A1, SMARCA4, SPAG5, SPRY2, ST8SIA4, STAU1, STK4, STX6, SYCP3, TAGLN3, TFAP4, THY1, TIAM1, TNFSF13B, TOP2B, TREM2, TRIM37, TRPA1, TUBA3D, UQCR11, VTN, WAC, YAP1, ZBTB17, ZEB2, ZMIZ1

Column: NIHMS1554664-supplement-Sup_DataSet_6.xlsx-GO_Astro_AD-Unnamed_30
Genes (140): ABCC1, ABI2, ACOT7, ADA2, AGXT2, AKAP8, ANGPT4, AOC3, AP4M1, APOA2, APPL2, ARHGEF2, ASH1L, ATG5, BBC3, BCL2L1, BFSP2, BNIP3L, BRCA2, BTAF1, C6, CA1, CAP2, CASR, CD200, CD81, CDC23, CFD, CHERP, CHRM1, CIRBP, CNTFR, CTNNA1, CXADR, DAB2IP, DNAJC4, DNM1, DNMT3B, ECSCR, EGLN1, EPHA1, EPHA4, ETNPPL, ETV5, EXOC1, FBLN1, FBXL7, FBXW7, FERMT2, FGF2, FKBP6, FKBP8, FOXM1, GALR2, GLRX3, GSAP, H3-3B, HERPUD1, HESX1, HIP1R, HIPK1, HK1, HTT, IL2, IMPG2, IRF5, ITCH, ITGAM, ITGAV, IVL, JAK2, JAK3, KATNA1, KCNN4, KIF9, LAPTM4A, LHB, LILRB2, LMTK2, LRRFIP1, MACROH2A1, MAPK1, MAPK3, MDH2, MGST2, MOV10L1, MSH2, MUL1, NCK1, NDUFA5, NEDD9, NEK8, NFYC, NLE1, OMA1, P2RX4, PAPOLB, PFN1, PHLPP1, PIK3C3, PIK3R1, PIK3R2, PINK1, POR, PPARA, PRKACA, PRKAR2A, PTGER3, PTGS2, RAB10, SBF1, SCAMP2, SIRT1, SLC26A11, SLC35D1, SLC8A3, SMARCA2, SMC1B, SNAI2, SNRPN, SOHLH2, SPAG5, ST3GAL5, SVIL, TBP, TET2, TGFB1, TGFB2, THOC5, TIGAR, TIMP4, TMEM230, TRAK2, TRIM32, TRPM2, TSPAN12, VPS45, WNT5A, YBX1, ZMYND8

Column: NIHMS1554664-supplement-Sup_DataSet_6.xlsx-GO_Astro_AD-Unnamed_31
Genes (136): ABCC2, ABL1, ADGRE3, AGO2, AGO3, AIP, ANKRD7, AP2S1, AP5Z1, APOE, APP, B4GALT1, BACE1, BAG2, BBC3, BIRC5, BRD4, BST2, CAMSAP3, CASP3, CBY1, CCKBR, CD2, CD28, CD59, CDHR5, CEACAM1, CENPA, CENPT, CHAD, CLASP1, CLU, COBL, COX4I2, CRTAC1, CXCL12, CYBA, DBN1, DDX17, DGLUCY, DIABLO, DNAH10, DNM2, DYDC1, EDN1, EED, EGFR, ENO1, EP300, ERBIN, EXOC4, FZD6, GFRA4, GPT2, HAUS2, HGD, HSP90AA1, HUS1B, IDI1, IFI16, INPP5K, ISYNA1, ITGAD, ITGB7, JAK2, KCNH1, KCNMB4, KDM5A, KIF19, KIF3A, LMO3, LYN, MAF, MAPK1, MAPKAPK3, MARK2, MBD2, MMP15, MVK, NCSTN, NFYC, NPRL2, NRP2, OR56A4, OSBPL8, P2RX7, PANX1, PIK3CB, PIK3R2, PIK3R3, PLCB1, PM20D1, PMP2, POLDIP3, PPP1R36, PRKCD, PRKD3, PTPRC, RASGRF1, RETSAT, RGS2, RWDD1, SAP130, SCD, SERPINE1, SH3GLB1, SLC10A1, SLC17A7, SLC24A3, SLC9B2, SLIT2, SMC1B, SOX10, SPRR3, SQSTM1, SRF, SRRT, SSH1, STX4, TAB1, TBL2, TEP1, TGFB1, THOC1, TMEM184A, TOP3B, TP73, TRPC4AP, TWNK, UGDH, USP6NL, USP8, VAX1, VPS35, VPS4B, VWF

Column: NIHMS1554664-supplement-Sup_DataSet_6.xlsx-GO_Astro_AD-Unnamed_32
Genes (136): ABL1, ACAT1, ACTA2, ACTL6A, ACTR10, AGT, ALDH2, AMOTL1, AP1B1, AP5B1, APBB3, APOBEC3H, ATP2B4, AXIN1, BLM, C5, CBLB, CBLIF, CCN6, CCR7, CD1D, CDH2, CDH20, CHCHD3, CHMP4B, CHRM5, CIRSR, CLU, COX4I1, CRYGB, CTNNA1, CTTN, CUL9, CYBA, CYLD, CYP26A1, DGCR8, DLAT, DLG4, DMC1, DNM2, DYNLT2B, E2F1, EFNB3, ERAP1, FAF1, GCH1, GFRAL, GLS, GRIA1, GSTP1, HACD3, HMGA2, HMOX1, HORMAD1, INPP5A, ITGA1, ITGB6, JAK2, KAT8, KCNQ1, KHSRP, KIF22, MAGI3, MAP2K7, MAPK14, MDN1, MED1, MELK, MET, MLH1, MTMR3, MYO15A, NBN, NCF4, NELFA, NPC1, NR1H3, OR13F1, OSM, PADI2, PDPR, PHACTR1, PICK1, PIK3CG, PPARD, PPP1R14D, PPP1R15A, PRPF4, PRTFDC1, PTK2B, PTPN6, RABGAP1L, RAD51, RARRES2, RASA1, RBFOX2, RBP4, RECQL5, RET, RGS4, SACK1A, SCAMP1, SDS, SGPL1, SH3GLB1, SHFL, SHISA5, SIRT1, SLAMF1, SLC1A6, SLC22A5, SLC35A3, SOX10, SPAG16, SPAG6, SPI1, SPRR2D, SPTBN1, ST6GALNAC5, STAT3, STXBP4, SUPT6H, TECR, TEK, TG, TGFB3, TGFBR1, TMEM33, TOM1L1, TRPA1, TSG101, UBQLN1, VPS33A, XRCC6, ZFYVE26

Column: NIHMS1554664-supplement-Sup_DataSet_6.xlsx-GO_Astro_AD-Unnamed_33
Genes (136): ACE, ACKR4, ACTB, ALKAL1, AP1M1, APLP2, APOBEC3H, ARID1A, ATP5F1A, AURKA, AVPI1, B4GALT6, BAG5, BECN1, BIN1, BRAF, CABP7, CCNB1IP1, CCR6, CD40, CDC37L1, CDKN3, CEACAM5, CENPC, CHD4, COX6A1, CPNE3, CTSV, CUL1, CXCL13, CYBA, DBN1, DCHS1, DEPDC5, DKK3, DLD, DNAH10, DYNLL2, EP300, FBXW7, FLT3, FOXA3, FUS, GATA3, GGT5, GPT, GRIN2D, GRM3, HADHB, HDAC10, HNRNPK, HSPA9, IL12B, IL27RA, IP6K2, ITGA4, ITGA5, ITGB1, ITGB1BP1, KBTBD4, KCNH2, KIF22, KLF6, KPNA3, KRT1, LAPTM4B, LGALS3, LYN, MAPK8, MAST3, MGARP, MLPH, MVB12A, MYH7, NCOR1, NDUFA2, NECTIN4, NF1, NF2, NGFR, NOTUM, NR1D2, P2RX6, PACSIN3, PARK7, PCYOX1, PDE4D, PHACTR3, PHB1, PHLPP1, PIH1D1, PLEKHA1, PPP1R27, PPP3CB, PRKRIP1, PSEN1, PTEN, PTPRC, PYCARD, RAB15, RAD54L, RGCC, RLN2, RPL28, RTN4, SCN2A, SESN1, SH3GLB1, SHC3, SLC1A5, SLC22A6, SLC35B1, SLC40A1, SLC46A1, SMARCA4, SMARCC2, SPAG6, SRF, SSH1, SUMO1, TERF2, TFIP11, TGS1, THBS4, TIGAR, TIPIN, TNFAIP3, TNFRSF1B, TNRC6B, TOMM22, USP46, VPS37A, WDR5, WFS1, XAF1, ZNF830

Column: NIHMS1554664-supplement-Sup_DataSet_6.xlsx-GO_Astro_AD-Unnamed_34
Genes (130): ACACB, ACR, ADAM23, ADD3, ADNP, AGBL5, ALOX15, AMPD3, APOB, APPL1, ARHGEF2, ASF1B, ATG14, ATG5, AXIN1, B4GALT1, BCL6, BNIP1, CACNB1, CACNG7, CADM4, CBLC, CD8B, CERK, CHMP4B, CLC, CLU, COL16A1, COX5B, CTH, CTSG, CXCR4, CYP2D6, DDIT4, DMTN, DNM2, DPYSL2, EDN1, ELOVL4, EVPL, FASLG, FBN2, FBXO31, FGFRL1, FNDC4, FOXE3, GABARAPL1, GADD45A, GATAD2B, GGT1, GLRB, GSDMD, GSTP1, GTSE1, H3-3B, HDAC4, HDAC5, HMOX1, HOXA9, HSP90AA1, HSPH1, IL1B, IL2RA, ILF3, ITGAV, ITGB3, KCNQ1, KDM2B, KIF18A, KIF5B, KRAS, LOXL3, LTB4R2, MAPK1, MAPK7, MAPKBP1, MED28, MEX3C, MTMR4, MYO1C, NCF4, NDC80, NFKBIA, NNAT, NPHP1, P2RX1, PAPOLA, PDE4D, PFDN1, PIAS1, PKP2, PLCD1, PLEKHA1, PPIF, PPM1A, PPP1R2, PRMT5, PROP1, PTPN4, PTPRJ, RABGEF1, RAPGEF2, RDH11, RERE, REXO2, RNF8, RPL23, RSAD2, SCARB1, SCD, SCN7A, SCRG1, SDSL, SHOC2, SLC1A1, SNX33, SRR, STX4, SUMO1, THY1, TIAM1, TMBIM6, TNP1, TSPO, VPS18, XPR1, YWHAB, ZNF335, ZPR1, ZW10

Column: NIHMS1554664-supplement-Sup_DataSet_6.xlsx-GO_Astro_AD-Unnamed_35
Genes (126): ABCC3, ADAM15, ALDH3A2, ALOX15, AP4M1, AP4S1, APOA1, ARG2, ARSA, ASCC3, ATP13A1, ATP13A2, ATP2B4, AUH, AURKA, C3, CAMK2B, CASQ2, CCND1, CDC25B, CDH23, CEACAM6, CENPF, CHEK1, CHMP2A, CHRNA1, CHRNA3, COX7A2, CRYAB, CTR9, CTSH, CXCR4, CYLD, DNAJC2, DSC1, EGFR, EPS8, FKBP1A, FLCN, GOT1L1, GSX2, GTF2B, HADHA, HAUS6, HDAC10, HERC2, HMGCL, HMOX1, HPS4, HTR2B, IL11RA, IL1B, IL1R2, ING2, ITGB6, JADE1, KCNH2, KDELR1, KDR, KDSR, KNG1, LGALS3BP, LTBP4, MAPK8IP1, MAPRE3, MCAM, MECOM, MEF2A, METRNL, MIEF1, MOB1B, MRTFA, MTA2, MTMR3, MTMR4, NDEL1, NDUFB5, NEFH, NEK4, NFASC, NMRK2, NOTCH1, NRXN2, NSF, NTSR1, OASL, ORC1, PDILT, PHPT1, PLCG2, PLEKHA4, PLS1, PPM1A, PSMA6, PTK6, PTPMT1, RAB23, RBL2, RBM27, REM2, RFTN1, RGMA, RGS2, RIOK3, SASH1, SCAMP3, SLC25A1, SLC8A3, SOD1, SOX17, SPCS1, SPRR1B, STAP1, SYTL1, TECR, THRAP3, TNFRSF8, TRIM35, TRIP4, TTC1, TXNL4B, UBN1, UCHL1, UCP2, WNT7B, YWHAE

Column: NIHMS1554664-supplement-Sup_DataSet_6.xlsx-GO_Astro_AD-Unnamed_36
Genes (126): ACTN2, ADAM17, ADAMTS1, ADCY1, AKT1, ALAD, ALDH6A1, ALKBH5, ANGPT4, ANKRD27, APOC2, ARFRP1, ATP2B4, ATP6V1B2, AUP1, AURKA, BACE2, BCL2, CACNA1A, CALD1, CALM2, CASQ2, CASR, CBL, CCR2, CHMP1A, CLEC4M, COX7A2L, CPPED1, CRTAM, CTNNB1, DAZL, DGAT2, DHX30, DICER1, DMAC1, DNAJC25, DSN1, DYNLL1, ELOVL3, ENKUR, EP300, EPHB2, ERN1, F11, FOLR1, GNA15, GNS, GSDME, GSTP1, HAUS1, HMGA2, ID2, IFNAR1, IL17F, ITGB1, ITGB1BP1, JAK3, KCNAB2, KMT2B, KYAT1, LAX1, LGALS8, MACROH2A1, MAP3K4, MAPK7, MAPRE3, MIEF1, MPZ, MTAP, MTHFD1, MYH9, NBN, NCS1, NSFL1C, PAFAH1B3, PDGFB, PITPNM1, PITX1, PKD2, PLA2G3, PLD1, POLI, PRDX6, PROC, PSEN1, RASA2, RGS4, RNASEL, RPS6KA5, RPS6KB1, RTN2, SAMM50, SAP18, SCAP, SET, SHC2, SIRPG, SIRT6, SLC1A2, SLC35D3, SLC52A3, SLC9A1, SLIT1, SNAPIN, SOX11, SPIN1, SPRR1A, SREBF1, STYX, SUB1, TBC1D16, TDRD7, TFDP2, THOC1, TP53, TRAPPC10, TRIAP1, TRIM32, TSPO, TXNL4A, UBE2I, UBR5, USP6, VWF, ZPR1

Column: NIHMS1554664-supplement-Sup_DataSet_6.xlsx-GO_Astro_AD-Unnamed_37
Genes (125): ACADVL, ADAM17, ADAP1, AGO4, AKT3, APIP, ARHGAP35, ARL2BP, ASH1L, ATF2, ATP6V1D, BACE1, BIRC5, BMP8A, BRMS1L, CCDC97, CCNE1, CDC14A, CHP2, CHRD, CLU, COG4, CTSH, CXADR, DNAJA1, DNM2, DSTN, EPHA3, ERCC2, EYA1, FGA, FKBP1B, FZR1, GAL, GATA3, GDF15, GGT5, GGTLC2, GNA15, GOT1, GSTO1, HELLS, HMGCS1, HNRNPH3, HSP90AA1, HTRA2, IFNA21, IL1B, IL22RA1, ITGA8, ITGB1BP1, KAT2A, KIF3B, LAG3, LATS1, LBP, LCE1D, LPAR2, LTBP3, LTO1, MACROH2A1, MAPK3, MCCC1, MIDEAS, MSH2, MUL1, MVK, NCF2, NDUFAF1, NECTIN1, NF1, NF2, NFKBIA, NOSIP, NOX4, OBSL1, OPRM1, ORMDL2, PDCD10, PDGFRA, PDPR, PHACTR2, PHLDA3, PIK3R2, PITPNM1, PKD2, PKD2L1, PPARGC1B, PPM1A, PPP1R14C, PRKCA, PROM2, PSMB7, PTK2B, RAB7A, RAB8B, RALGAPB, RFX6, RNF4, RORA, RTN4, SERINC5, SLC1A2, SLC1A5, SLC8A3, SMARCA5, SNAP23, SNW1, SOD1, SPTLC3, STK4, SUPT6H, SYBU, TAF12, TBXAS1, THBS4, TM7SF3, TMEM184A, TNFAIP3, VIL1, VPS4A, WDR47, ZNF516, ZNF622, ZNF750

Column: NIHMS1554664-supplement-Sup_DataSet_6.xlsx-GO_Astro_AD-Unnamed_38
Genes (123): ACTN4, ADIPOQ, AKAP8, AP3D1, APOA1, APPL1, ARHGAP25, ARPP19, ATP5F1C, ATP5PB, BMF, BTBD3, CACNG1, CACNG8, CASP8, CBLL1, CCT4, CD40, CDADC1, CDYL, CENPL, CHPT1, CNOT4, CPNE7, CRY2, CTDP1, CUEDC2, CYB5R4, CYP2D6, DDX5, DLD, DLL1, DNAJC3, DNM1L, DNM2, DRD2, DRD4, DSP, DST, ECRG4, ENO2, EPHA7, ESYT2, FA2H, FKBP1B, GABPB1, GABRG2, GGA2, GGT1, GJA1, GPR137B, GPR17, HES2, HIF1A, HSP90AB1, IRF4, ITGB1BP1, KRT2, LAMA5, LARS1, LIF, LMO3, MAP3K10, MAPRE1, MT3, MTG2, MUL1, NDUFA9, NFATC4, NOP53, NRG1, NUPR1, OASL, PCDHB2, PDCD10, PDGFRB, PHACTR4, PHF12, PHYKPL, PLEKHA8, POLR2E, POU2F1, POU4F3, PPP1R9B, PPP2CB, PRCP, PRKN, PRTN3, PTK2B, PTPRC, PWWP3A, RAB11FIP3, RAB8A, RARA, RASA4, RASGRP1, RET, RIPK2, SARDH, SCARB1, SDHB, SIX2, SLC26A2, SLC67A1, SLC9A1, SMARCA2, SMC4, SNCA, SPARC, TDRD1, TEAD1, TEX12, TIGAR, TNFRSF14, TNK2, TNN, TOX4, UNC13B, VAPB, VASP, WNT5A, ZMAT2, ZNF335

Column: NIHMS1554664-supplement-Sup_DataSet_6.xlsx-GO_Astro_AD-Unnamed_39
Genes (124): ACTR2, ADAP1, ADNP, ADRA2A, AEN, AHCY, AKR1A1, ANGPTL3, APOH, AQP5, ASAH1, ASAP1, ATF6, ATP1B3, AURKA, AURKC, AVP, BNIP3L, C2CD3, CA10, CAP1, CASP2, CASP8, CAV2, CBX5, CDH9, CHD5, CHMP4B, CHRNA10, CXCR4, DDX54, DHRS9, DMC1, DUSP12, EGFR, EPB41L2, EXOC1, F11R, FAT4, FERMT1, FGF12, FLNC, FOXH1, GAL, GHR, HOOK1, HSPE1, ICAM1, IDH3B, IGF1R, IL17RD, ING4, ITPR2, IZUMO1, JAK2, JAM3, JUP, KHSRP, KLF10, KNG1, LAMP3, LRIG2, LSM11, MAP3K20, MAPK3, MAPK8IP1, MAST2, MDM2, METRN, MFN2, MTRR, NAA60, NCAPD3, NDC80, NEK6, NLRC5, NME2, OTP, PANX1, PDIA2, PGM1, PLEKHA1, PLPP1, PPME1, PPP2R1A, PPP6R3, PRKAA1, PSMA2, PTK2B, PTPN22, RAB8B, RALGAPA1, RBBP4, RC3H1, RHAG, RTN4, SACK1D, SCN1A, SERINC1, SESN2, SF3A1, SF3B3, SGPP1, SHANK3, SHKBP1, SHMT1, SLC25A1, SNAP29, SPRY1, STX4, SUPT6H, TAF6L, TCF3, TGFB2, TGFBI, THRAP3, TIMM50, TNFAIP3, TTC7A, UFSP2, UHMK1, UQCRC2, WNK1, WNT5A

Column: NIHMS1554664-supplement-Sup_DataSet_6.xlsx-GO_Astro_AD-Unnamed_40
Genes (122): ADRA1A, AKR1C3, ANTXR1, APOE, ATP7B, ATP8B4, BMP10, CABIN1, CABYR, CALCRL, CBS, CCDC80, CDC14B, CDK5RAP3, CDKN1B, CDKN2C, CENPK, CEP83, CHEK2, CHRD, CSK, CTSZ, DDAH1, DLC1, DMPK, DNAJB6, DPYSL3, DSG4, ELFN1, ELK4, ELOVL4, GAL3ST1, GCC2, GGTLC2, GLRA1, H3-3A, HAVCR2, HRG, HTRA2, IFITM3, IL1A, IL1B, IL2, IRAK2, ITGA5, ITGAX, KATNAL1, KBTBD4, LIPG, LLGL1, MAPK3, MBD3, ME2, MET, MIER2, MRPL44, MSH2, NDUFB10, NEDD4, NME8, NQO2, NTRK3, OSMR, OVOL1, P2RX7, P4HB, PCDHB3, PDIA3, PDPN, PDXDC1, PHF13, PIGR, PPARD, PPARGC1A, PPAT, PRAM1, PRDM1, PSENEN, PTPRS, RAB21, RAD51C, RBPMS, RGCC, RHOA, RNASE10, RNF8, RUNX2, SCARF1, SCRIB, SCT, SELENOS, SH3GLB1, SH3PXD2A, SHB, SIRT1, SLC22A2, SNRPD3, STC1, STK11, STRADB, STUB1, STX7, SUN2, SYCP2L, SYNGR1, SYT17, TAL1, TBX2, TCP1, TEAD4, TEK, TF, TMOD2, TPX2, TRPC7, TRPV4, TSPAN32, UCHL1, USP8, VTN, WDR48, ZNF205

Column: NIHMS1554664-supplement-Sup_DataSet_6.xlsx-GO_Astro_AD-Unnamed_41
Genes (118): A4GALT, ABCA7, ABCC1, ABL1, ACACB, ADA2, ADCY7, AJUBA, ANGPT2, ANK3, AP3S2, APTX, ARF4, ASH1L, ASPA, ATP6V1D, BBC3, CA3, CALM3, CBFB, CCM2L, CCND1, CCNT2, CCR2, CD14, CD34, CD36, CDC50A, CKAP5, CLDN1, COX6B1, CPNE1, CST6, CTNNA3, DHODH, DMAC2L, DRD4, ENAH, ERBB2, FBP1, FLRT1, FN1, FOLH1, GAD1, GADD45B, GFRA1, GNAT1, GNB5, GPLD1, GPSM2, GSTZ1, H3-3A, HLTF, HPX, ID2, IFNAR1, INPP5K, INS, KDM2B, KIF9, KPNB1, LANCL2, LARP4B, LSM6, MACROH2A2, MAP3K7, MAP4K4, MAPK14, MAPK3, MEFV, MYH9, NDRG1, NFE2, NIFK, NOS1, NUS1, OPRM1, PCDHB5, PDCL3, PEDS1-UBE2V1, PFKL, PFN1, PHB1, PKD2, PLCG1, PLXNB1, PPP2R1A, PRKAA1, PSEN1, PTPRC, RAB11A, RBBP4, RNF168, RNF185, RNF4, RPL23, RPS27L, RWDD1, SBF1, SCYL2, SDC1, SDHC, SHMT2, SIL1, SMC3, SNU13, STAT1, STK3, STRADB, TBC1D28, TNFRSF1A, TRIOBP, TRPA1, TSPAN8, TWIST1, UNC119, VAV3, VCAM1

Column: NIHMS1554664-supplement-Sup_DataSet_6.xlsx-GO_Astro_AD-Unnamed_42
Genes (117): ABAT, ACOT7, ACSBG1, AFAP1L2, AGFG2, AICDA, AJUBA, ALDH5A1, ALKBH5, ALKBH7, ANKRD54, ANPEP, ARHGAP12, ARHGEF10, ARIH2, ARPC1B, ATF2, ATP1B3, ATP4A, BIN1, BIRC7, CALCRL, CALM3, CCM2, CCNB1IP1, CD8B, CDKN1A, CENPM, CEP97, COQ9, COX7C, CPNE6, CXCR4, DAB2IP, DDX60, DLG4, DNAJC2, DUSP26, DYNLL1, E2F1, ELMO1, ELOVL3, EPHA2, EPHA4, FGFR1, FOSB, GHSR, GNB2, GPNMB, GREM1, GRIK3, GRIN3B, H2AZ1, HACD1, HDAC11, HJURP, ICAM1, IFNA5, IFNAR2, IL2, INPP5K, ITGB5, IVD, KAT8, KDR, KPNB1, LRP1, MBP, MSH6, MTHFD1, MUC1, NDUFS7, NEFM, NFASC, NR3C1, NUCB1, ORMDL1, OSBP, OSTM1, PALD1, PCDHB6, PFDN5, PHACTR1, PIBF1, PIGL, PLEK, POLR2F, PPP1R15A, PRPF18, PRPF19, PTPN3, PYCARD, RDH11, RECQL5, RHOA, RPL23, RPL28, SBNO2, SCN3A, SEMA6A, SIRT2, SLC25A12, SLC25A23, SNCA, SPINK1, SPRR4, SREBF1, TAB1, TBC1D9B, TCF21, TRIM14, TRIP11, TRPM2, TTN, UBN1, USF2, USP3

Column: NIHMS1554664-supplement-Sup_DataSet_6.xlsx-GO_Astro_AD-Unnamed_43
Genes (117): ACER3, ACSL3, ACTN4, AKT3, ARHGAP21, ARHGAP27, ARHGAP42, AURKA, AXIN1, AXL, BECN1, BIRC5, BUB1B, CBL, CCDC62, CCR7, CDKN1B, CDO1, CHD5, CLTC, CLTCL1, CREM, DDX17, DMC1, DOK3, EEF1E1, EFNA3, ERCC2, FBXW7, FIG4, FLOT2, GID4, GJC3, GNAI3, GSS, HDAC5, HELLS, HERC1, HIGD2A, HMOX2, HSP90AB1, IFNA16, IFNGR2, IL10, ITGB3, KIF13A, KIF18A, KLC3, LRP6, MAP1S, MAPK14, MAPK3, MAPRE3, MKKS, MTARC1, MTMR3, NDEL1, NDRG3, NF2, NFATC3, NOS3, NRG4, NRP1, NUFIP2, OTOA, P2RX7, PARK7, PCBD1, PCDHB7, PKP3, PLA2G4C, PLCG1, PLEKHJ1, PPP3CB, PRKAA1, PRKCZ, PRL, PTN, PTPN22, QSOX1, RAB10, RBPJ, REC8, RGS2, RHEB, RHOT1, RIPK1, RNF13, RORA, RPS6KB1, RTN4, S100A1, S100P, SAP30, SAP30L, SLC2A11, SLC35B1, SLC8A2, SMARCD1, SNRPD1, SNX3, SNX6, SOHLH1, SOX9, SREBF1, STX4, SYT10, TBC1D8, TFEC, TLN1, TNFAIP6, TOPORS, TTC28, UBE3A, UNC13D, UQCR11, VPS33B

Column: NIHMS1554664-supplement-Sup_DataSet_6.xlsx-GO_Astro_AD-Unnamed_44
Genes (116): ADCYAP1R1, ADNP, AHCY, AKT2, ALDH3B2, APOA1, APOE, ARRB1, ARRB2, ATP5IF1, BMF, BST1, CA4, CASC3, CD2BP2, CD59, CDC25B, CDKN3, CEMIP, CENPL, CHD4, CLIP3, CNGB1, CNOT3, COL5A1, CPNE3, CYGB, DIAPH1, DNAJB6, DNTT, DYNLT1, EPHA5, ERH, FBF1, FGFR2, FOXP1, FSD1, GBX2, GCDH, GEM, GHR, GHRL, GNAI1, HAUS4, HBEGF, HERC2, HP1BP3, IDO1, IK, IL6R, ILF2, INPPL1, ITGA11, JAK2, LATS1, LCE3A, LHPP, MAP1A, MAP3K4, MAPK14, MIF, MINPP1, MTSS2, MX1, MYO1A, MYO1D, NDUFB9, NECTIN1, NEDD4, NEO1, NUP62, OPRD1, OPRL1, PCDHB15, PDPR, PHF13, PIGT, PKD2, POLDIP3, POR, PTGIS, PYCARD, RAB35, RGS12, RGS4, RIPK1, RNF169, RNF8, ROCK1, SAP30L, SCAI, SCARB1, SERPIND1, SH3PXD2A, SIRT1, SLC20A2, SLC37A2, SLC5A7, SMARCE1, SORL1, STUB1, TAOK3, TAT, TGFB2, THBS3, THOC5, TNFAIP3, TNFSF10, TNNI2, TPCN1, TRAP1, TRPM5, VAT1, VPS35L, WNT1, WNT7B

Column: NIHMS1554664-supplement-Sup_DataSet_6.xlsx-GO_Astro_AD-Unnamed_45
Genes (109): ACCSL, ACVR2A, ADAM10, ALDOA, APLNR, APOBEC1, ARRB2, ATP2B1, ATP8B4, B4GALT1, BAG1, CACNB1, CCR6, CCR7, CD81, CD86, CDH6, CDK1, CHRNB4, CLIP3, CNOT6, COX4I2, COX5A, CPNE3, CPT1A, CTNNB1, DHPS, DHRS9, DPYSL2, ECI1, EGFR, FBXO15, FOS, GFI1, GGT1, GLI2, GMFG, H3-4, HDAC4, HIP1R, HMGCR, HPX, HSPA2, HSPD1, IFNAR2, IL23R, ITGB1BP1, KCNAB1, KCTD13, KDM3A, KIF3B, KPNB1, LAMA5, LAMTOR4, LCE3E, LHPP, LIF, LIPE, LRRK2, MCCC2, MCM5, MTPAP, NR3C1, P2RX1, PACSIN3, PAK5, PEMT, PLCE1, PLPP1, PNPLA3, PON3, PPIH, PPM1A, PPP1R13B, PRRT2, RBBP5, RBBP8, RGP1, RIPK2, RNASEL, ROMO1, RSPH1, RUNDC3A, SALL2, SLC19A2, SLC35B3, SMARCA4, SPRY2, SPTBN4, SPTBN5, SURF1, TGFB1, TGFB3, THOC5, TLE5, TPX2, TRAF3, TRAK2, TRPC4, TRPM6, TSPO, TULP1, UNC13B, WBP2, WDR1, WNT10B, XYLT1, ZFP36, ZRANB3

Column: NIHMS1554664-supplement-Sup_DataSet_6.xlsx-GO_Astro_AD-Unnamed_46
Genes (112): ABCG2, ACSBG1, ADAR, ADNP2, ADORA2A, AP4M1, APP, BCL2L12, BNIP3L, CA7, CANX, CAP1, CAV1, CBL, CBLC, CCDC125, CCNK, CD33, CDC25B, CEACAM6, CEBPB, CEP170B, CHMP4B, CIB2, CLEC4G, CLU, COX4I1, CSNK1G2, CTSG, CTTN, CYBRD1, DAO, DCTN1, DCXR, DUSP26, EDN2, EED, EMC3, ENOSF1, EPHA1, FDFT1, FGF2, FHL2, FKBP1B, FMO2, GAPDH, GATAD2A, GFAP, GOLPH3, GRIN3B, HAT1, HCRT, HNRNPA2B1, IFT74, IL12B, IL17RE, IMMT, INPP5D, ITGAV, KCNAB2, KIF5B, KLF4, LACRT, LATS1, LCE5A, MACROH2A1, MAG, MAP3K8, MAPKAPK5, MEA1, MEF2A, MTDH, MTMR4, MYH1, MYH14, NBN, NDUFC2, NFS1, NOSTRIN, PATZ1, PCDH12, PCDH17, PDGFB, PIK3R3, PLXNB2, PMF1, PON2, PRKACA, PRPF8, PTK2B, PTPRN2, RAD1, RANGAP1, RGS9, RHOA, RPS6KB1, RRAD, S1PR1, SCARB2, SET, SFRP1, SLC35A5, SMARCC1, SNX3, STAT1, SUDS3, TACR2, TTBK2, TUFM, UBE2G1, UBR5, ZMAT5

Column: NIHMS1554664-supplement-Sup_DataSet_6.xlsx-GO_Astro_AD-Unnamed_47
Genes (111): A1BG, AAMP, ABCC9, ABHD17A, ACOT7, AFAP1L2, AICDA, AKT1, ANGPTL3, ARHGEF2, ATP5MC2, AURKC, BIRC6, BTBD3, CACNB3, CASS4, CBFB, CCND2, CD81, CDA, CDIP1, CDK6, CENPK, CHD7, CLDN6, CLIP2, DAB2IP, DDX25, DMC1, DNAL4, DUSP26, DUSP3, DUSP6, EXOC2, FAM20A, FASN, GAL, GCDH, GCN1, GOLPH3, GPAM, GSDMD, GSS, GYPC, H1-8, HAP1, HIF1A, HTR2B, IDO1, IL17RC, ING2, INSIG2, ITPR2, JAK1, JAK2, KASH5, KAT8, KATNAL1, KCNQ2, LARGE1, LCE1E, MET, MIS18BP1, MOXD1, MSH3, MTSS2, MYO7B, NF1, NFASC, NPM1, NPPB, NTRK2, PARK7, PCDH17, PHF19, PHF5A, PIK3R1, PRKACA, PSMA1, PTGR1, RAB3A, RASA3, RASIP1, RERG, RPRD1B, SART1, SCLY, SDHAF4, SEMA7A, SEPTIN4, SIDT2, SLC11A2, SLC25A2, SLC6A4, SMC4, SOX9, SRI, STK3, STRN, TERF2, TERT, TFDP2, TP63, TRPV5, TXK, USP21, VDAC1, VPS33A, WFDC1, YWHAE, ZNF268

Column: NIHMS1554664-supplement-Sup_DataSet_6.xlsx-GO_Astro_AD-Unnamed_48
Genes (110): ACTB, AIPL1, AKAP5, AOC2, ARRB1, ASAP3, ATAD2B, ATP13A4, ATP5IF1, BAIAP2, BMP7, BTBD2, CA5A, CAPN10, CAV2, CCNB1IP1, CCNE1, CCR1, CCSER2, CDX2, CHRNA10, CLDN19, CNP, COL1A1, CPPED1, CRIM1, CRYAB, CYP27B1, DDX6, DTL, ELAPOR1, ENO3, ERP29, FCER1G, FGF2, FGFR1, GBP2, HAVCR1, HEG1, HJURP, IL12RB1, IL5, ITGB7, KCNN4, KRAS, KRT10, LCP1, LDLR, LHX2, LMO2, LSM10, LY96, LYRM1, MAP1S, MAP3K20, MAP4K1, MBNL1, MCOLN1, MYBPC3, MYH3, NBN, NDUFS3, NEK11, NF1, NINL, NMT1, NOS3, NR4A3, NTRK3, NUBP1, OGN, OXA1L, PADI2, PCDHB8, PHF13, PIK3R2, PLCG1, PLEKHB2, PLG, PTGDS, PTGS2, PTK2B, PTPN6, PTPRZ1, RBM23, RCC1, RCVRN, RDH8, RIDA, RORA, RPE65, RTN2, RUVBL2, SCD, SCT, SIN3A, SIVA1, SLC25A19, SLN, SMG7, SMPD2, SRI, TAOK3, TBC1D20, TFRC, TGFBR3, TMOD1, VNN1, VPS53, ZNF335

Column: NIHMS1554664-supplement-Sup_DataSet_6.xlsx-GO_Astro_AD-Unnamed_49
Genes (110): ABL1, ACP5, ACTB, AKT2, AP3S1, APOE, ARID1A, ARL2BP, ATF2, ATP1B3, BMAL1, CA8, CACNG5, CAV3, CCNK, CD86, CXCL9, CYP2C18, DCST1, DMGDH, DNAJB1, DVL1, EDN1, EIF2S2, EPO, EYA1, FABP3, FGF10, FZR1, GDNF, GHR, GHRL, GLI3, GPNMB, H3-3B, H3C13, HEY2, HINT1, HOOK1, HOXB8, HSP90AB1, HSPA8, IL22RA2, ITGA2, ITGAX, KCTD11, LCE1A, MAD2L2, MCM4, MDM2, MERTK, MET, MVK, MYH3, NBEAL2, NDRG3, NEDD4, NEK2, NFE2L1, NOD1, NPC1, P2RX3, PAX2, PCDHB10, PDZK1, PER2, PITPNM1, PIWIL1, PLEK, PLK1, PRKAA1, PRKN, PRMT5, PTGIS, PTK2B, PTPMT1, RAPGEF2, RDX, RHOT2, RPLP0, RRBP1, RSPO4, SDS, SLC24A1, SLC2A5, SLC30A1, SMPD4, SNRPE, SOD1, SORL1, SPRY2, SRGN, ST3GAL4, STMN3, SUPV3L1, SYT17, TECR, TNFRSF4, TRIM24, TRPV5, TSPAN14, TUBB1, UBXN4, UQCRB, VNN2, WASF1, WDR76, WLS, WNT5A, ZNF277

Column: NIHMS1554664-supplement-Sup_DataSet_6.xlsx-GO_Astro_AD-Unnamed_50
Genes (107): ACOD1, ACSL3, AFG3L2, AGT, ALOX12, ANKS4B, APOA5, AQP10, ARID3A, ATF2, ATP2B1, ATXN1L, AURKC, BCL2, BUB1, CA13, CACNG4, CARTPT, CCN4, CCND1, CCT6B, CD2AP, CD55, CERS5, CHAD, CHD3, CHRNA10, CIB2, COX6A2, CRYAB, DBT, DLG4, DPYSL3, EIF4A1, ENO2, EPHB1, F13A1, FADD, FCER1G, FKTN, FOXP1, GATA4, GFRA2, GHR, GHSR, GLS2, HBEGF, HP1BP3, IKBKB, ITGA10, KTN1, L3MBTL1, LCE4A, LEP, LGALS1, LIPG, LOXL2, LRP6, MAP3K6, MAPK8, MAPK8IP1, MAPT, MARCHF2, METTL21C, MICAL1, MUL1, NASP, NEK2, NFASC, NFKB2, NKX2-5, NOD1, P2RX1, P2RX3, PCDHB14, PDHX, PIAS2, PIK3R2, PKN1, PLEKHA3, PPP2R1A, PRPF39, PTPN5, RAB29, RAPGEF3, REST, RGS3, RHEB, RPA2, RRAS, SLC25A1, SLC9A1, SMPDL3B, SNPH, SNX27, SOX15, SPTBN5, SRI, TBX3, TCF21, TCFL5, TGFB2, TLK2, TRAK1, TUSC2, VPS4A, ZC3H14

Column: NIHMS1554664-supplement-Sup_DataSet_6.xlsx-GO_Astro_AD-Unnamed_51
Genes (108): ABCC4, ABI2, ACIN1, ACSS3, ACTB, ACTR2, ADAM15, ADCY2, AMBP, ANP32B, AP3M1, APCS, APOB, ASPA, C5, CACNG6, CANX, CBX5, CHORDC1, CIT, CLTCL1, COX5B, CR1, DAB2IP, DNAAF11, DSE, DUSP6, ENO4, EPHA4, ESPN, FBXO4, FBXO6, FGF9, FHOD1, FOLR1, GLUL, GPAM, GPR35, GRIK2, GSTZ1, GTPBP4, H3-5, HDAC3, HJURP, HOXA9, HSPB1, ICAM1, IHO1, IL18R1, IL7R, ITGB6, KIF3B, KIT, LCE2A, LFNG, LMCD1, MADD, MAP3K20, MAPKAPK2, MARK1, MTERF1, MUC20, NDUFS2, NIT2, NOAZFP, NOL3, NPY, NSL1, NSMCE4A, NUMB, NUP62, NWD1, PAK4, PCDHB12, PIK3R1, PLCG1, PNPT1, PPP2CB, PROK1, PSMD6, PTPA, PTPRS, RFX3, RND2, SELENOS, SEMA4D, SLC19A3, SLC46A1, SNAP29, SNAPIN, SREBF1, ST8SIA2, SWAP70, TDP2, TGFB1, THBS4, TLN1, TLR3, TNS2, TP53, TRIM56, TRIOBP, TRPV4, VAMP4, WFDC2, XRN1, YAP1, ZDHHC21

Column: NIHMS1554664-supplement-Sup_DataSet_6.xlsx-GO_Astro_AD-Unnamed_52
Genes (106): ABCG5, ABHD14A-ACY1, AKR1B1, AMDHD1, BCL2L2, BLOC1S4, BRCA2, C1QTNF2, CACNG7, CACUL1, CALCA, CAV3, CCM2L, CDH26, CENPF, CEP126, CHMP3, CKS2, CLDN9, CNTNAP1, COX7A1, CRISPLD2, CSTF1, CUL4A, CXCR6, DBH, DEPDC5, DKK1, DLG1, DNAJB2, EDEM1, EDN1, EMC1, FDX1, FGFR4, FLNB, FNDC3A, FZD5, GADD45A, GAPDH, GATA3, GNB1, GPER1, GSN, GTF2B, GYG1, HACD4, HIF1A, HORMAD2, IGF1R, IL12B, IL18RAP, ITGA9, KNL1, LAMTOR3, LCE2C, LRP1, LTA4H, LYST, MAPKAP1, MAPRE1, MBOAT7, MFN2, MIS18BP1, MSH2, NOC2L, NOXA1, NUCLEOLIN, OR56A1, OXTR, PANX1, PDPK1, PLPP2, PMAIP1, PON3, PPARG, PPM1H, PPP1R37, PPP1R3C, PPP2R3C, PRKACA, RAB32, RAMP2, RAPGEF1, RASAL1, RDH8, RHEB, SCARB1, SF3B3, SNAP23, SORL1, SPIN1, STAT2, STK38, STRBP, TAOK2, TFRC, THBS1, TNKS2, TP73, TRPM1, TRPM4, TUBA4A, UFM1, UST, ZNF217

Column: NIHMS1554664-supplement-Sup_DataSet_6.xlsx-GO_Astro_AD-Unnamed_53
Genes (105): ABCA8, ADAM10, AP1B1, APEH, ARRB2, ATG14, AZI2, BAG2, BBS2, BIN1, CAV1, CAV3, CCN1, CD2AP, CDHR3, CENPO, CHMP1A, CHRNA3, CILK1, CLEC5A, CNR2, CPE, CRY2, CSPG5, CTCFL, CYP19A1, CYP27B1, DDR2, DDX21, DENND1A, DKK1, DMPK, EDN1, EMC6, EVC, FBXL2, FERMT3, GLS, GRM1, HDAC2, HNRNPD, HRH4, IFNB1, IL5, ISLR, ITPKC, JAK2, JAM3, KATNAL1, LCE2D, MAG, MAPK8, MAPT, MDM2, MSH6, MTARC2, MTHFD1, NAXD, NCOR1, NDUFS4, OGG1, PAK1, PITPNM1, PKDREJ, PLA2G4A, PLEKHH2, PML, PPARG, PRPF40A, PRPF6, PTPN6, RAB14, RAB17, RAPGEF3, RFX3, RGCC, RGS3, RIC8B, RNF212, SAFB2, SDSL, SERPINF1, SFRP1, SIRT6, SLAMF1, SMC3, SREBF1, STAG1, STAU1, STN1, SYF2, TBL1XR1, TGFB2, TIA1, TIMM29, TP63, TRPM2, TRPV4, VMA22, VPS54, VTN, WAC, WWOX, XCR1, YWHAE

Column: NIHMS1554664-supplement-Sup_DataSet_6.xlsx-GO_Astro_AD-Unnamed_54
Genes (105): ACTN2, ACTN4, ACTR2, ADCYAP1R1, AFP, AJUBA, AOX1, ARAP3, ARHGEF2, ARMC7, AURKB, AURKC, AVPR1A, BCL10, BST1, CALM1, CBLB, CCN4, CCR9, CDC5L, CDH15, CERS2, CHMP7, COBL, CORO1A, CR2, CTSB, DARS1, DDX54, DEK, DNM2, DUSP3, DUSP6, EIF2B1, EMC4, ESPN, FLRT1, FOXA2, GBF1, GHRL, GPS2, GTF2A2, HDC, HMGCL, HMGN2, HTD2, IDH3B, IFT20, ISG20, ITGAV, ITGB1, ITGB3, KIF14, KLHL17, LCE3B, MAD2L2, MAK, MAP3K1, MAPK1, MDFI, MEFV, MSH6, MST1R, MTMR2, NFE2L2, NMU, NOAZFP, NPRL2, NRIP1, OR56A4, P2RX4, PHOX2B, PICALM, PMS2, POLR2C, PTGS2, RAB32, RAD51C, RARA, RMND5A, RNGTT, RPA2, SERPINF1, SLC13A5, SLC2A13, SLC3A2, SMAD4, SMARCC2, SNCA, STX6, SYNGR1, TCF7, TEAD2, TGFBI, TOP2A, TRPC4, UGGT1, ULK3, UQCRQ, UTRN, UVRAG, VDR, VRK3, XCL1, ZC3H12A

Column: NIHMS1554664-supplement-Sup_DataSet_6.xlsx-GO_Astro_AD-Unnamed_55
Genes (102): AACS, ABL1, AGO2, AHCY, AMPD2, ANGPTL3, APCS, APOA1, APOC1, ARHGAP9, ARL1, ATP13A3, ATP2A3, ATP6V0D2, ATP6V1D, BAHD1, CACNA1S, CANX, CASQ1, CATSPER2, CBLC, CD36, CD3E, CD46, CETP, CYP2E1, DEGS1, DHX36, DOCK1, DYNLT1, EDN1, EDNRA, EEF1A1, FAAH, FARSB, FOXO3, FSHB, GAR1, GCSH, GTF2F1, H3-3B, H3C14, HABP4, HACL2, HAND1, HIPK3, HOXD9, IGF1R, IL2, IL20RB, ITPRID2, KAZN, KIF21B, LAMTOR3, LIMK1, LRRK2, MEF2C, MLEC, MORF4L1, MYD88, NDUFB6, NECTIN2, NMT1, NOS1AP, NOX3, NRG1, PDCD11, PDCL3, PLAGL1, PMEPA1, PPARD, PPP6R1, PRKACB, PRKAR1A, PRPF19, PSEN1, PSMC3, PTP4A1, PYCARD, RAB11A, RCC1, RDH16, RET, RGS2, RNF40, RNF8, SEMA7A, SH3PXD2A, SIRT1, SLC35D1, SLC47A1, SMARCA4, SPMAP2, ST8SIA1, TLR3, TOR1A, TP53, TRDN, TRIOBP, UCHL1, VPS4B, WNT8B

Column: NIHMS1554664-supplement-Sup_DataSet_6.xlsx-GO_Astro_AD-Unnamed_56
Genes (100): ACOT8, AKAP9, ALOX12, AMPD1, ANGPTL3, ATP5F1A, AXL, BAG2, BLOC1S3, C1QTNF3, C9orf72, CACNG2, CALM2, CBLC, CD36, CDAN1, CDC7, CDK2, CHI3L1, CLTA, CSPP1, CTH, DHFR, DNM2, DSC2, DST, DUSP10, ELOC, ELOVL3, EMC8, EPB41L5, EPHA4, ESRP1, ETFA, EXOC2, EYA4, FBXO5, FBXW7, FGF2, GNG3, GPAM, GPR35, HAT1, HOXD10, HUS1B, IL2RA, JAK2, KCNQ2, KIF17, LACRT, LCE1B, MARK1, MGLL, MT3, MYO6, NAP1L4, NASP, NCOR2, NDUFAF1, NDUFB8, NUP98, OR13F1, PACSIN2, PAX2, PDCD5, PGR, PID1, PLEKHA1, PPP1R9A, PRKRA, PTPN2, PTPRC, RAB5B, RGS4, RUFY2, SCGB2A1, SERPINB12, SHROOM3, SLC25A38, SLF2, SNX21, SOD1, SORL1, SOX6, SPOPL, SRF, ST8SIA6, STAU1, STX4, TBX6, TGFB3, TGFBR1, THNSL2, TM9SF1, TRAF2, TRPM1, TRPV4, UBA5, URI1, VAMP8

Column: NIHMS1554664-supplement-Sup_DataSet_6.xlsx-GO_Astro_AD-Unnamed_57
Genes (102): AACS, ABL1, ACP4, ACRBP, ADARB2, AGMAT, AKAP1, AMT, APLP1, APPL1, ARHGEF2, ATP7B, BCL2L11, BLM, BLOC1S2, CACNG5, CCDC181, CCR8, CD63, CDKN1A, CEMIP2, CHRNA10, CLASRP, CNOT1, COXFA4L3, CSK, CYP1A2, DMTN, DNAJA4, DNAJC5, DSG3, EIF2B1, EIF4E, EIF4G2, ENO1, EPHX2, EPM2A, ETS1, FBH1, FBLN5, G6PC1, GNAI2, HDAC2, HMGCS1, HMGN1, HSPD1, HTR2B, IL1A, INS, ITGA4, KCNN2, KLC3, KRT1, LGI1, LTBR, MTR, MYO1F, NASP, NUP107, NUP43, OPRK1, P2RX4, P2RX5, PDGFA, PEA15, PIAS2, PLK2, PLN, PPT1, PTAFR, PTPN11, PTPRS, PTTG2, QPRT, RAD51C, REST, ROR2, RPL3, RRAGC, RXFP2, SCN11A, SDCBP2, SLC25A26, SLC26A8, SOD3, SPRR2B, STK11, STYXL1, SULT2B1, SUSD2, THY1, TLCD3B, TNIP1, TP53, TPTE2, TRIM29, TRIM32, TRIM6, TRPC1, VPS37A, VPS51, ZPR1

Column: NIHMS1554664-supplement-Sup_DataSet_6.xlsx-GO_Astro_AD-Unnamed_58
Genes (100): ACSBG1, ACSL3, ADAMTS1, ADCY2, ADGRB3, AFG3L2, AGO4, ALK, AMFR, APOE, ARAP3, ARL6IP5, ARPP19, ATP5MC3, AURKC, B4GALT2, BRAF, BST1, CACNG4, CALM1, CCN1, CCR3, CD14, CD244, CD300A, CDKN2A, CERS3, CHERP, CIB2, CISD1, CNN3, CRTAM, CTDSPL2, CTSL, DSG1, DUSP10, EGFR, EPB41, ERCC2, FZD10, GAPDH, HHEX, HM13, HTRA2, ID2, ITGB3BP, KNL1, LCE1C, LYN, MAPKAPK2, MCM3, MYH9, NDUFV1, NNT, NR2E1, NT5C1A, NT5E, OPA1, OPTN, OXCT1, PADI2, PCYOX1L, PEMT, PGR, PIWIL1, PPP1R1B, PPP2R1A, PPP2R5D, PSEN1, PTPRJ, PTPRS, RIPK2, SCN9A, SCRIB, SELENOS, SEPTIN4, SH3BGRL3, SH3GLB1, SMARCA4, SNCA, SOX4, SPN, SPTLC1, STK11, STXBP1, SYCP1, TACR2, TAGLN3, TEX14, TFAP2C, THOC5, TMEM97, TRPC6, TTK, TXNDC9, VIL1, VIPAS39, VNN1, VPS4B, YRDC

Column: NIHMS1554664-supplement-Sup_DataSet_6.xlsx-GO_Astro_AD-Unnamed_59
Genes (95): ACRBP, ACSL3, ADAM15, ADGRG6, ADHFE1, AGO3, AKR1A1, AMHR2, ANP32E, AOAH, ARFGEF2, ARL1, ARSB, ASB15, ATM, ATP12A, AZU1, BIRC6, CAMK2D, CCR4, CDC50A, CNOT1, CRYAB, DNA2, DRD5, DSC3, DUSP22, EDN1, EPO, FAAH, FOXO1, FSD1, FTL, GADD45B, GCDH, GSTM2, HIP1, HRNR, IDE, IL2, INSR, IQGAP1, ITGAD, ITGAV, KAT6B, KIF14, KIF18A, LILRB2, LRTM1, LSM14A, MEF2C, MPV17L, MYO1C, NDUFS5, NOVA2, PAFAH1B2, PANX1, PFDN2, PHF21A, PLCE1, PRKD2, PTGIS, PTN, RAD1, REST, RFX2, RNF212B, RNF6, RNF8, RPS6KA1, SAMD8, SARAF, SCD, SDHC, SETD2, SGSM3, SHLD2, SLC22A3, SLC45A3, SMPD2, SNCA, SPRY2, SPTBN4, SQSTM1, SRI, SUMO1, TFEB, TGFA, TLN1, TNFSF18, TPD52L1, UNC79, VAPA, VTI1A, ZFYVE21

Column: NIHMS1554664-supplement-Sup_DataSet_6.xlsx-GO_Astro_AD-Unnamed_60
Genes (97): AKR1B1, ANK2, APAF1, APOA4, APOBEC3F, AUH, B4GALT3, B4GALT6, BAX, BECN1, C1QTNF4, CACNA1S, CACTIN, CACUL1, CCR10, CENPC, CHEK1, CHL1, CLIP2, CLN5, COMP, CRYAB, DEGS1, DLG1, DMTN, DNAJC6, DRC4, DSC1, EDEM1, EDN2, EGFR, EPHA1, ERBB4, FERMT1, FOXA1, GAPDHS, GDA, GPNMB, HES1, HSPD1, HSPH1, HTR2B, IL10, INAVA, ITGAV, KDM2B, KIF13B, KNCN, KPLCE, MACROH2A1, MAK, MAP1S, MAPK1, MBIP, MIMS2, MYH4, MYO10, MYO1B, NEK2, NKX2-1, NPRL2, OGG1, PARK7, PDS5A, PGM2, PIK3CG, PINK1, PMS2, PPP1R17, PRMT1, PSMD9, RAD21L1, RAD50, RAP1A, RBX1, RPA2, S1PR1, SASH1, SEC14L2, SEMA3A, SGIP1, SHMT2, SLC5A11, SLC7A11, SSH1, STK11, SYCP3, TCP1, THBS1, TLR9, TRAF3, TRPC3, UQCRFS1, USF1, USP1, USP15, XRCC5
